Paper: PMC12998287
Gene lists read by software from the paper's tables and supplementary files (Rummagene). Names were converted to human gene symbols, whatever the organism studied; row order is not kept.

Column: 12935_2026_4170_MOESM5_ESM.xls-GSE21656_diff_UP-Unnamed_0
Genes (1657): PRKD3, MRI1, SLC25A18, BLM, CRCP, PPP4C, COMMD3-BMI1, ARHGEF4, COL3A1, CST2, PELP1, VPS39, TSPAN3, USH1C, CENPC, NNMT, PTX3, NHLRC2, CDS1, CCNJL, THOC6, CTSH, NUP98, KRTAP9-6, FLOT2, IGSF3, SLC12A7, C15orf40, USP3, C3, CASP10, FOXO3B, IQGAP1, KRR1, SCUBE1, PPTC7, CALCRL, SP4, TUBGCP3, H4C13, IGF1R, OAT, DEFB109B, H1-2, EZH1, NCAN, NEFL, PLAU, ZNF28, SINHCAF, AMER1, WWP1, USP28, TRADD, NT5C3B, SPAG5, LRRC41, YEATS4, PDK2, GATD1, ARHGAP11A, CADM2, FRS2, RNASEL, FBN2, NR3C1, BMPER, C3orf49, SELENOP, COL8A1, RPL27, GPM6B, ADGRL1, ASAH2B, LMF1, ZFAND6, LEPROT, SAMTOR, SIRT4, ID4, SLC39A1, TMSB4Y, DENND4C, PRKCA, GIPC1, HDAC7, LRRC37B, GARRE1, TTC32, RNASEH2A, SYCP2, WIPF1, PI3, LEMD3, PLEK2, GJC1, NCAPH, IL18, SCG2, PRSS12, SIPA1L1, SLFN13, AP4E1, MOGAT2, SCAF11, PLEKHA2, LHFPL2, MAGEB17, ZNF189, ARHGEF19, NBR1, SERINC5, KCNJ16, CEP152, FGFBP1, UBE2C, ZNF594, ERO1B, ZNF558, PODXL, NAB1, PGPEP1, MISP, MGA, KRT33A, SNX30, SPINK6, RIC1, MPZL3, G6PC3, SLC35F3, DAO, FAH, CYP39A1, CABLES1, ID3, DNAJC28, FGD4, NEDD4L, FBXL20, DLX2, HORMAD1, RAB3IP, RPRD2, MSL1, ATP8B1, CEP20, EYA3, CXCL6, ANKRD6, PTPN9, CDC23, ADARB1, ARAP2, SLC7A7, TUBG2, HOXA10-HOXA9, FANCL, CKMT1A, GFPT2, UGDH, GOLGA8M, GCNT2, PIP4K2B, RASSF6, HIGD2A, DLG1, AASS, IER3, CADM1, SERPINA3, PHLDB2, STAT1, FAM32A, SLC12A8, NPAT, DSE, EML2, GALK2, COXFA4, RASGRP1, SIRT2, H1-3, ZNF224, ZEB1, CCDC149, MAGI3, INSL4, TCP11L2, OR51B5, PMAIP1, GTPBP6, SEL1L3, C1S, ADGRE5, MED13L, HSPA1B, DYSF, FAM81A, SCRN1, MOB3B, LRRC49, KBTBD7, NEK7, DPYSL3, OR13C4, ZNF280D, KCNJ2, ZYG11A, KCNRG, ANKRD46, SH3RF1, SPINK5, ALPL, PM20D2, SKIL, DHRSX, FZD5, ZNF324, KIF18A, CNTN1, AP5S1, PAFAH1B1, PON2, H2BC14, FBXO25, RNF19A, FNBP1L, TNS3, GRIN2A, MIP, NUDT4B, CTSS, NLRP3, PHACTR2, OR56A4, PPP2R3A, CUX1, OTUD4, BICRAL, PRAME, MAPKBP1, DET1, GOT1L1, ICE2, CDON, PORCN, E2F4, EEF1A2, CPNE2, RBM6, GPHRA, POLE, RSPO3, NXT2, URB1, UBE2H, FIRRM, CHTF8, FECH, H1-10, SPOPL, OR2T8, EPB41L4B, KNL1, SLC46A1, SPRR2A, FBXO22, RAB22A, IGFN1, ASF1B, CYBRD1, GMEB1, ANXA8L1, INTS14, NLRP10, KLK8, PCED1A, STXBP5, PSEN2, SLC2A1, COCH, MTURN, THOP1, MN1, FAM234A, HIF1A, RHOH, CBX5, SERPINB9, CRYBG3, ZSCAN30, DNPEP, DOK6, MED24, ZC3HAV1, ALDH2, RNF157, GCNT1, ANAPC15, RAB42, PARP4, LRP8, GRN, ADAMTS3, YDJC, MUC6, PCGF5, GLP2R, ADGRG1, PSPC1, FBXO45, PCDHB16, OR13C5, CDC6, RAB9A, LASP1, KIFC3, CDC7, GUCD1, DCUN1D2, H4C2, PLPP2, MYO10, RPUSD2, FARSA, PCDHB11, PNISR, CPSF6, AADAC, SNRPF, NELFCD, TANC2, OR3A3, MPRIP, USP12, GPR137B, ZNF551, HP1BP3, POMK, LYPD6, ST6GALNAC2, OSBPL10, INPP5K, HNRNPA0, GNAS, ITGB4, DOK4, LRRC1, LONRF2, CPD, EDIL3, HGSNAT, FSCN1, UBE2N, DSP, TAS2R1, ADAT1, SRSF2, UTY, SBNO2, VWDE, HDAC11, LY75-CD302, KRTAP5-8, RFWD3, C5AR1, DDX17, CLMN, RFXAP, ADGRG2, SBF1, MTBP, CENPW, CCL20, PDP1, JMY, PIK3C2G, DSC3, PDE12, TPD52L1, ZNF565, BNIP2, DNMT3A, APLF, PCDHA5, SND1, CTSF, AXDND1, GLCCI1, PATJ, ANO5, SALL1, PLA2G2E, BCKDHA, RBM24, ISCA1, ZFAND4, CEP290, RAP1GAP, POLA2, NID1, TRMT112, GRAMD1A, ULK2, TIGD7, CRTAM, PSMB3, DERL1, SEMA4B, NNT, ZNF180, WWC3, MALT1, FAM120C, KLF5, NF2, CDCA7L, LIX1, PCSK6, MDM2, H2AC15, APOL6, PLCH1, SVIL, C5orf63, CROT, CDC45, NDUFS8, RGS16, CCDC71, OR4K5, UBE2G2, LOC102724428, RLIG1, CTNND2, LMNB2, NDUFA1, SENP6, EGLN3, PRKG2, CSRNP3, LCP1, GOPC, REV1, LLPH, ARRDC1, AP3S1, CHMP5, PAN3, PCED1B, PALLD, DLG5, DNM1L, LCMT2, NAP1L1, SLC16A2, ATP2C1, MKKS, LPAR3, MTUS1, PCDHA4, HEXA, HSPA12A, PDPK1, RBPMS2, RPS7, TYW5, ZDHHC23, HDAC9, CIAO2A, CALB2, NAIP, CDKL2, KATNB1, NEO1, CP, SCAMP2, MOV10, IL6ST, SLC25A27, GRPR, ZDHHC17, CLN6, GCNA, ZNF618, RAD50, NMNAT2, PRCP, SLC43A1, CCDC122, SETSIP, HSPA8, GTF2IRD2B, ATP11A, CDH19, PUS7L, R3HCC1, SMARCA1, ANK2, SLC25A15, GABRA6, THAP2, ZNF514, RIGI, THSD4, PKN1, ST6GALNAC3, CNP, MRPL46, KRTAP4-4, POC1B, TMEM98, TTF2, PIGC, VAV3, NUDT18, TAF4B, ZNF609, GOLGA8O, CNN2, TBC1D3I, AIG1, TOMM20, NDUFA2, ZNF737, RCC1, AGO1, CREG2, OR8U3, RAB21, CHMP4C, PRKD2, GULP1, CCNE1, DCAF15, HACD3, PAWR, CXCL8, RHNO1, PRKACA, TUBG1, AP2B1, PEX12, WNK2, ST6GALNAC5, BST1, TMTC1, KDM5D, CENPN, HMG20A, IVD, DIO2, PKP2, SCYL3, UBE2G1, TCF12, NF1, H4C11, ZCCHC14, DHRS13, SMURF2, HGD, H2AC20, CYBA, ZSCAN2, RXFP4, HDHD3, KRTAP6-3, ADAM19, COL1A1, ITPKB, KRT80, SYNJ2, RTF1, ZNF831, CACNG4, GCLC, AVEN, H2AC1, SLC22A15, POLR2J3, PEX5, RASGRF2, MVP, GRAMD1B, MSS51, MECP2, ZBED8, NRF1, FAM89B, CTSZ, CASQ2, CERS4, LRRC57, SAXO6, UQCRHL, MCCC2, GPATCH8, DGKE, SLC9A2, TGFBR3, SNAP23, ATP7B, PPIC, RNF103-CHMP3, FMC1-LUC7L2, SESN1, KLHL11, OIP5, LGSN, IGIP, SLC2A8, TEK, CERS6, POLR2M, GSAP, ANGEL2, HECW1, PCDHB12, OSBPL8, EFNA4, RABGAP1L, CCL3L3, GABRB3, NUDT15, LRIG3, TUBGCP4, MAD2L1, XRN1, EEF1AKMT1, ZC3HAV1L, CNOT2, TJP1, OR51A7, LAIR2, KDM3B, ABCA1, MRPL42, LCOR, SPATA2, RBM12, COX7A2, NLGN4Y, RASAL1, PTPRK, SLC37A4, ABHD14B, TRIM45, SH3RF2, FGD6, PCDHA10, BCLAF3, RNF144A, TICRR, ADRA1B, ROBO1, TBCEL, WNT5A, SPTLC3, HTR3B, CYB561A3, MPZL2, RC3H1, NINJ1, PLA2G4B, TAS2R8, SYCE2, GTF2A2, ARMCX3, PDE1A, CAP2, C4orf33, FAABTP, SMIM14, STEAP2, MYBBP1A, TCEANC2, CDK15, ACP6, TXNDC16, OAZ2, SFN, CPA4, ZKSCAN8, TRIM33, ANKRD49, ZNF564, PNP, MEN1, ECE2, HOOK2, RETREG3, PLA2G10, AAGAB, SIN3A, HIPK3, WDR6, PCMTD1, SIRPG, STK33, E2F1, FOXL1, GREB1L, PER2, SPINDOC, ALPK2, MEF2A, FGF16, RPS4Y1, HDAC3, RAB3B, KLRG1, BAZ2B, EDARADD, OXR1, PRKCE, JPH1, ATF1, SKP2, TREML1, KIF27, POLG, NRG1, XRCC2, FARP2, H3C12, ABCA5, PGM2L1, LRRK1, TPBG, BACH1, SCLT1, TARBP1, SLC41A2, HERC1, TMTC3, TAS2R4, ST3GAL4, ASB4, TRAIP, SRSF10, RAB40C, ZBTB14, DPP8, MRAP2, CHMP1A, ZMYM1, SMPDL3B, DNPH1, PPIG, SPIDR, ZDHHC13, SLC38A9, EEIG2, C1RL, SLC2A14, ARID1A, H4C4, FCGR2B, KCTD7, PNPLA4, H3C1, LRRIQ1, PTPRN, IFT54, TMEM170A, IL1B, BUB3, PGBD1, FKTN, NT5C2, ABCC1, ACADSB, ADGRG3, TBC1D2B, NRG4, PCDHA12, TECR, NECTIN3, FEM1B, BBS10, SLC12A6, ATG12, PRKAR2B, GALM, GSDME, TFF3, CRISP3, G3BP1, TTBK2, DENND6A, TNRC6B, SQSTM1, NFAT5, DHTKD1, ATPSCKMT, IGFBP4, OR9G9, CIB2, CDK14, H2AC12, FCHO2, USP40, HSD17B11, KNTC1, MTF2, TAAR9, CCND1, KRT81, EEA1, PAX6, IL1A, SPINK1, SLC30A3, ENGASE, SLC14A1, ATF5, AACS, NDUFB7, MTMR7, IER2, TBC1D10B, NR2C2, NUFIP2, FGF12, URB2, MTERF1, HILPDA, PBX1, STOML2, RALGPS2, MFAP5, SMARCE1, EEIG1, MKLN1, NT5DC2, C9orf85, ALX1, CA2, FGD1, PRRC2B, DMXL2, LIMA1, ADGRG6, ANKRD52, LSMEM1, CYP3A4, PGM1, OBSCN, BICD2, USP9Y, AAMP, CMIP, COQ8B, FLRT3, NASP, PDCD7, H2AC4, RPS6KA6, HINFP, PHF8, SIN3B, PSMC3IP, HYAL1, TXNDC12, DDI2, TRPC1, GRWD1, SUPT3H, ZNF460, TMEM117, THAP5, MAPK8, KIAA1191, RHBDF1, FAM169A, ADA, PAM, SWT1, DIAPH3, OR1M1, MVB12B, SLPI, NLE1, PDE8B, ZFY, SLC26A2, CYB5D2, RAB27A, MYO1D, ZNF846, FAM53C, TPRA1, OVOL1, TNFRSF9, TFAP2A, CALR, DEDD2, TUBB4B, TMBIM4, COMMD7, ZFHX2, N4BP2, SARS2, ZNF649, ERMP1, FAM168B, TAGAP, TBC1D2, TNIP3, FLVCR1, PAPPA2, MSH6, KLHL15, SENP8, LPCAT2, CXCL1, WDFY1, HIPK1, MAST4, FAM171B, SCAP, SCGB3A2, TMEM258, MAP3K14, DMWD, INO80D, MSI2, AQR, PKIA, SVEP1, CDK1, VPS13B, PCDHA6, LIG3, POLR2L, PRMT7, GOSR2, RASAL2, DCP2, CREBRF, ARL2BP, H2BC9, SLC16A5, ZNF600, CASTOR2, BMPR1B, COL12A1, ERAP2, GCLM, UNKL, PRDX2, ATAD5, SLC4A10, UQCR11, E2F7, NCAPD3, SLC22A5, UNG, NAPEPLD, ERCC2, UGT2B10, MAP2K6, STAT5B, ZNF823, LRP1B, ST8SIA4, CLASP2, PTPN20, COX5A, STAC2, GOLGA8R, ELOB, EIF4EBP2, TMEM115, PPM1H, MYOF, ZNHIT3, KRT83, TLE4, LAMA5, PLS3, C1QTNF6, SUCO, ID1, STK17B, OTUD3, DDX52, PRDM5, PERP, BRIP1, METTL25, TCAF1, ACAT1, TMEM107, TMCO4, SFT2D2, IGSF1, IL4R, TAF15, SUV39H1, NACC1, YJU2B, FZD6, TMCO2, UGGT2, ERAL1, MACROH2A2, NUSAP1, NUP62CL, TIPE1, ZNF532, RTTN, ZGRF1, RNF122, GJA8, RBM41, SLC19A2, PAQR7, PEX13, RAD9B, MRGPRX2, FZD2, IGF2BP1, KLHL4, LY6K, BMAL2, PISD, POGZ, C1R, EPS8L2, SUZ12, KRT8, TGFA, PPARG, AKAP9, MFAP3L, CCNA1, DAGLA, CMKLR2, ERI3, ZNF319, ARHGEF28, PTGS2, TRMT1, MID1, PIGN, KRCC1, KIF21B, TRIB1, ARHGAP11B, CSF2RA, R3HDM4, PPP1R12A, SOCS2, GLCE, GLIPR1, EFNA1, HOMER1, C4orf46, OR8D4, DNA2, MAN2C1, DSCC1, SUPT20HL1, DNAJB1, PARP11, TRMO, PMS1, RAPGEF5, EXT1, DNAJC15, SACK1A, TMEM184B, PDK4, MRTFB, EIF4G1, DPYD, CHRNA9, CNOT6L, H2AC6, MID2, PRICKLE3, PPOX, GJA5, ALG10B, PYGO1, AFG2B, AGTPBP1, UHRF1, PFDN4, IVNS1ABP, ELF1, ACTRT3, TUBGCP2, RAC2, CARMIL1, ZDHHC2, SRRM2, GRIP1, ZNF860, KDM5C, TCF7L2, DHX8, SLC2A3, CCL2, MPND, SIL1, PRKCH, HIP1, DOCK7, CENPK, RFTN2, COL4A1, IMMP1L, RHOBTB3, TMEM179, ADCK2, CYP4F2, MED1, RAD51, ZNF791, DHFR, IREB2, DSEL, BCKDHB, MYO1E, IDE, WASF1, ZNF302, MB21D2, COBLL1, CDCP1, ATRX, NDUFS7, RCC2, NIPAL1, TMEM185B, AKAP13, L3MBTL3, ANKEF1, MSL2, FSTL4, CDK6, ANKRD18A, PASK, GLRA3, HES1, HIVEP1, DCAF16, CDK19, SLC44A5, DHX34, SLC39A10, NUP107, PTPRF, GASK1B, RHOT1, NDUFAF1, CLDN1, FBXW4, FBXO21, TENM3, ILDR2, HSF2, TUT4, SLC25A39, RASL11A, YIPF1, CAPRIN2, CSTF2T, UBN2, PIAS4, FER, TNFAIP1, NKIRAS2, KIF14, SPPL2A, RBM7, SMCHD1, TOX2, SCN9A, ARL5B, SZT2, ZNF106, CDC25B, TPST1, SHPK, ZNF544, ETNK2, SNX19, ZNF770, CHD2, QSER1, RIF1, ZNF511-PRAP1, PLAC8, PRSS1, PPIB, ZDHHC1, BNC2, OCIAD2, UBE3C, KYAT1, SLX4IP, APPL2, FHIP2A, RBM14, RBMS3, RHBDL3, COL4A6, ZBTB42, DHRS11, COQ10A, CD99, GUSB, REL, DDX3Y, TSPAN2, BAG6, ZNF37A, TSLIG3B, GYG2, KRT18, STK38L, CNNM3, RHOF, SERPING1, ZFP82, BLID, QTRT1, COA3, ABCC3, CCN1, COASY, HHLA2, ADAM12, HELLS, ABLIM3, HNMT, GPCPD1, PHF12, CDH2, VAMP8, ARSD, ST8SIA1, ZNF587B, CAPG, ELOVL7, RICTOR, KIRREL1, SNAP25, MMS22L, MAVS, CLDN7, LAMB3, CPLX2, CNOT9, GMNN, SLC7A4, PTPRM, CCDC142, SLC6A15, FUOM, NSMF, PHF3, UBE2D1, FGF2, RPS4Y2, MYH10, PLLP, MAGEE1, H6PD, ANTXR2, BLOC1S6, ELAPOR2, PIAS1, CPT2, CYTH1, RNF26, BDNF, VPS25, UBL7, RREB1, ZNF462, CST4, CYLD, SEMA4D, KCNJ8, ARAP3, SCML2, PDE10A, TRPM7, DNAJB12, TIAL1, SLX9, MMP14, NT5C3A, ZNF546, AKAP17A, GPC6, BCL2L1, HEBP2, PLXNA1, NAV3, LMTK2, GTF2I, CREB3L2, GDPD1, ATP2B4, TBC1D15, H4C16, OR7G3, CCNF, ZFP30, NEDD4, POPDC2, LEPROTL1, HAUS6, ABHD10, TMEM9, ZNF75A, CRTC3, CEP78, RNF217, LOC102724197, IMMP2L, CLDN11, ZNF124, PTGFRN, PRKCQ, TEFM, SLC7A2, AURKB, TIMP1, ZER1, GPRASP1, SNAI1, SLC9A7, SLC25A6, SPINT4, TUG1, ORC2, MAP2, PSMD3, SERBP1, RSBN1, RAPGEF4, THAP9, TIPARP, TCTN2, UBL3, KCNQ5, PTBP3, PCDHA1, PUM1, ATF7IP2, ERBB2, PTK2, ALG12, MYO19, COL4A5, SCAPER, SOX2, ANKRD50, PAX7, FAT4, HELB, ECHDC3, RIMS1, EPAS1, TBC1D31, SLC25A38, RAMP1, TTLL12, CPLANE1, OR1K1, MPP3, CERK, RPS6KA1, PUM2, ZC3H12C, MTFMT, LPP, METTL23, GABPB2, C14orf93, RCBTB1, TESC, PDE4DIP, EDA, C5, BCAR3, LVRN, RPS17, MITF, KDM5B, ABRACL, FBXW8, PLEKHH2, RASSF7, CDIN1, JAG1, MTX3, BCL9, SLC25A26, ASMTL, PLCXD2, IL31RA, TECPR2, VPS51, TNS4, PLCG1, PLCB4, FOXN3, SERTAD4, CRLF3, PRDM8, CCDC92, ZNF610, PCNX2, TSPAN6, BRD10, MELTF, DEGS1, ANXA3, DDIT4, CAB39L, TGM2, NSRP1, FANCI, PTP4A1, SFXN2, CDK12, SUCNR1, MYO1B, MRPS12, CLIP4, CACNG6, CASC3, SPIN2A, PLEKHA1, GIP, ACVR1B, DPH6, OAZ1, PIK3CG, LYST, DNASE2, PDE7A, PTPN6, ZNF354B, ZNF10, COQ8A, PGAP2, SZRD1, HMGN1, TPTEP2-CSNK1E, WDR33, OR5T3, RBM3, PLP1, KAT2A, EIF1AY, RNF213, ZNF83, DBNL, KIAA0825, PHKB, GPRC5C, TMEM97, ROCK2, RAD23A, STX10, C19orf44, C2CD5, BBX, SAYSD1, AMIGO2, FAAH, ARL17B, BRCA1, OSBPL3, PRC1, RELL2, PIGS, SNRPA1, ZNF704, FAM117B, REV3L, HDAC5, SPECC1, EYA4, TP53AIP1, NBEA, PSME3, PSIP1, ANKRD13A, ZNF33B, DDX39A, RPS6KA5, BTBD8, NIPAL2, SLC51A, KCND2, SFMBT2, COL4A2, VANGL1, CXADR, C1GALT1, FAM171A1, PEAK1, EXPH5, TEX261, ARID2, ZNF235, RBM47, SMOX, PHYKPL, DAB2, TOP2A, GADD45GIP1, TRIM66, FAM219B, RIMKLB, MAGEB5, NAIF1, CTDSPL2, PODXL2, LAMP5, PDE6D, CAND1, IL17RD, ATXN7L3B, ZNF501, ABCC9, CD40, SDC4, BAIAP2L1, CCT2, HDGFL3, TPM2, RBMS2, NAPB, ELP2, MAB21L3, MPV17L, ARHGAP29, C22orf42, PIGW, ID2, AXL, ERCC6L, OTOR, RAB34, LY6E, MGLL, CAMKV, FAN1, PPP1R9A, PCDHB13, AFG2A, ALDH3B1, FZD7, HROB, UROS, CBR4, BMP5, SLC35G2, MRPS11, EBLN1, LSM6, LOXL2, MCM4, CNTNAP1, GLB1, ADARB2, STAG1, RDX, TANC1, AMOTL2, ARSK, RCN2, DCAKD, DDAH1, FCRLA, HAUS3, SNX10, DTL, EIF3J, PBRM1, RPS6KB2, TFDP1, CETN3, ERC1, VPS18, OGFR, ITGB8, MOB1A, ISL2, NLK, STRIP2, ZDHHC20, BUB1B, C19orf53, KCNK1, PTPRZ1, SLC16A13, INCENP, MFAP2, PPP1R15B, NSD3, ZFC3H1, ITGA2, RIMS4, LGALSL, KCNMB4, LDLRAD3, FOXP2, TAS2R31, AKT3, ZNF567, CPA2, TENT5C, CRIPTO3, PTPRS, PRTG, WASHC1, DAGLB, ANGPTL1, TSPAN4, COXFA4L3, ZNF470, PI4K2A, FZD3, TNRC18, ANKLE2, TRAPPC2, GCNT4, GCDH, ZDBF2, NAT1, IDH3A, TAS2R20, ALDH1B1, VASN, TADA2A, NIPA1, HERC2, RAP1B, LAMC3, UBE3A, S100PBP, HGS, RAB11FIP1, HTR1D
